Source: Rummagene, which extracts columns of genes from supplementary tables. Genes are given as human symbols even where the study used another organism, and not in the table's order.

Genes (5): HAMP HFE HJV SLC40A1 TFR2
Column: HEP4-5-723.nxml--Gene
Caption: reduced hepcidin expression and lead to iron overload because of inappropriately increased iron absorption.( **1**)  Classification of HHHFEHJVHAMPTFR2SLC40A1

Paper: PMC8122377
